Paper: PMC5970143
Source: Rummagene, which extracts columns of genes from supplementary tables. Genes are given as human symbols even where the study used another organism, and not in the table's order.

Column: 41598_2018_26453_MOESM1_ESM.docx-0-reported_genes
Caption: covered 98.9% of targeted bases with a minimum of 20-fold depth (DP) (Supplementary Fig. **S1**)  Supplementary Information
Genes (15): CXCL12 EDNRA FLT1 GUCY1A1 HDAC9 IL6R LDLR PCSK9 PDGFD PLG PLPP3 SH2B3 SMG6 TCF21 WDR12

Column: 41598_2018_26453_MOESM1_ESM.docx-0-Criteria1
Caption: covered 98.9% of targeted bases with a minimum of 20-fold depth (DP) (Supplementary Fig. **S1**)  Supplementary Information
Genes (10): CDKN2A EDNRA FLT1 FURIN HDAC9 PCSK9 PDGFD PLG SH2B3 SRR

Column: 41598_2018_26453_MOESM1_ESM.docx-0-Criteria2
Caption: covered 98.9% of targeted bases with a minimum of 20-fold depth (DP) (Supplementary Fig. **S1**)  Supplementary Information
Genes (8): CXCL12 GUCY1A1 ICA1L IL6R PLG PLPP3 TCF21 WDR35

Column: 41598_2018_26453_MOESM1_ESM.docx-1-gene
Caption: covered 98.9% of targeted bases with a minimum of 20-fold depth (DP) (Supplementary Fig. **S1**)  Supplementary Information
Genes (34): BRAP CARF CDKN2A CDKN2B CXCL12 CYP20A1 EDNRA FES FLT1 FURIN GALNT4 GGCX GUCY1A1 GUCY1B1 HDAC9 ICAM1 IL6R LDLR MAT2A NBEAL1 PCSK9 PDGFD PLG PLPP3 SH2B3 SMG6 SRR TCF21 TCTN1 TTC32 VAMP5 VAMP8 WDR12 WDR35
